Gene lists read by software from the paper's tables and supplementary files (Rummagene). Names were converted to human gene symbols, whatever the organism studied; row order is not kept.

Genes (15): AATF, BLM, BRCA1, BRCA2, CABIN1, CDC25A, CDC25C, E2F1, LATS2, MAPT, PML, PTPA, STRAP, VHL, XRCC1
Column: mju045.nxml--Chk2_substrate
Caption: So far, 24 proteins have been described as CHK2 substrates in human cells (Table **1**)  Proteins phosphorylated by CHK2 in response to DNA damage, by functional categoryBRCA1BRCA2XRCC1FOX-M1KAP-1CDC25ALATS2RbCDC25CTTK/hMPS1p53HDMXCABIN1pVHLSTRAPCHE-1PMLE2F1HuRPP2ATRF2BLMTAUCDK11

Paper: PMC4296918
